Gene lists read by software from the paper's tables and supplementary files (Rummagene). Names were converted to human gene symbols, whatever the organism studied; row order is not kept.

Genes (8): C2, C3, C4A, C5, C6, C7, ERMAP, LSS
Column: pone.0222682.s002.docx-0-Item; pone.0222682.s001.docx-0-
Caption: (K.H.) to assess intra- and inter-reader reliability. These results are reported in S1 and **S2**  Inter-reader-reliability for spinal canal and vertebral body measurements.Mean bias denotes the standardised mean difference between both readers in percent. 1.96*SD denotes the 1.96-fold standard deviation of the differences between both readers in percent. Limits of agreement were defined as mean bias < 5% and 1.96*SD <25%. SD = standard deviation; OSC = osseous spinal canal; DS = dural sac; SC = spinal cord; VB = vertebral body.(DOCX)  Click here for additional data file

Paper: PMC6764695
